Paper: PMC11201125
Gene lists read by software from the paper's tables and supplementary files (Rummagene). Names were converted to human gene symbols, whatever the organism studied; row order is not kept.

Column: mmc1.docx-1-Primer
Genes (18): ALPL, ANPEP, BGLAP, CD44, FGF2, GAPDH, GDNF, KDR, NGFR, NT5E, NTN1, PAX6, PDGFRB, RUNX2, SOX2, TFAP2A, THY1, VEGFA
